Paper: PMC6927814
Gene lists read by software from the paper's tables and supplementary files (Rummagene). Names were converted to human gene symbols, whatever the organism studied; row order is not kept.

Column: EMS84427-supplement-Supplementary_Merged_Tables.xlsx-Supplementary_Table_2-Supplementary_Table_2
Caption: MYC-regulated genes (Fig. 1d), including genes encoding proteins involved in translation (Fig. 1d and **Supplementary Table 1**)
Genes (8): AQR, ATG10, BCL2L1, CHAF1A, EIF2B5, PAWR, PDLIM5, PPIE

Column: EMS84427-supplement-Supplementary_Merged_Tables.xlsx-Supplementary_Table_4-Supplementary_Table_4
Caption: MYC-regulated genes (Fig. 1d), including genes encoding proteins involved in translation (Fig. 1d and **Supplementary Table 1**)
Genes (24): ASNS, ATF3, ATF4, ATF6, CCL2, CXCL8, DCP2, DDIT3, DIS3, EXOSC1, EXOSC2, EXOSC3, EXOSC4, EXOSC5, EXOSC6, EXOSC7, EXOSC8, EXOSC9, HERPUD1, IGFBP1, KHSRP, NFYA, NFYB, PARN

Column: EMS84427-supplement-Supplementary_Merged_Tables.xlsx-Supplementary_Table_8-Unnamed_1
Caption: MYC-regulated genes (Fig. 1d), including genes encoding proteins involved in translation (Fig. 1d and **Supplementary Table 1**)
Genes (12): ACTB, APC, ATF3, AXIN2, B2M, DDIT3, DKK1, EIF2B5, HSPA5, MYC, PPP1R15A, PPP1R15B

Column: EMS84427-supplement-Supplementary_Merged_Tables.xlsx-Supplementary_Table_9-Unnamed_2
Caption: MYC-regulated genes (Fig. 1d), including genes encoding proteins involved in translation (Fig. 1d and **Supplementary Table 1**)
Genes (5): APC, KRAS, MET, PIK3CA, RB1
